Paper: PMC12176869
Source: Rummagene, which extracts columns of genes from supplementary tables. Genes are given as human symbols even where the study used another organism, and not in the table's order.

Column: fimmu-16-1595096.nxml-Table_2-Combination
Genes (5): C2 C3 C4A C5 C6
